Source: Rummagene, which extracts columns of genes from supplementary tables. Genes are given as human symbols even where the study used another organism, and not in the table's order.

Genes (33): ACTR5 ACTR8 ACVR1 ACVR1B ADAM17 ADAMTS1 ADARB1 ADCYAP1 AFAP1L2 AGO4 AHCTF1 AHR AICDA AIF1 AJUBA AKAP8 AKAP8L AKT1 AKT2 ALKBH4 ALMS1 ALOX15B AMBRA1 ANAPC1 ANAPC10 ANAPC11 ANAPC13 ANAPC15 ANAPC16 ANAPC2 ANAPC4 ANAPC5 ANAPC7
Column: 41598_2023_35401_MOESM3_ESM.pdf-0-ACTR3
Caption: Supplementary Information 3

Genes (45): E2F2 E2F3 E2F4 E2F5 E2F6 E2F7 E2F8 E4F1 ECD ECRG4 ECT2 EDN1 EDN3 EDNRA EFHC1 EFHC2 EGF EGFR EHMT2 EID1 EIF2AK4 EIF4E EIF4EBP1 EIF4G1 EIF4G2 EME1 EME2 EML1 EML3 EML4 ENSA ENTR1 EP300 EP400 EPB41 EPB41L2 EPC1 EPC2 EPGN EPS8 ERCC1 ERCC2 ERCC3 ERCC4 ERCC6
Column: 41598_2023_35401_MOESM3_ESM.pdf-1-E2F1
Caption: Supplementary Information 3

Genes (5): EXOC2 EXOC3 EXOC4 EXOC5 EXOC6
Column: 41598_2023_35401_MOESM3_ESM.pdf-2-EXOC1
Caption: Supplementary Information 3

Genes (9): HASPIN HAUS1 HAUS2 HAUS3 HAUS4 HAUS5 HAUS6 HAUS7 HAUS8
Column: 41598_2023_35401_MOESM3_ESM.pdf-3-HACE1
Caption: Supplementary Information 3

Genes (24): KIF18B KIF20A KIF20B KIF22 KIF23 KIF25 KIF2A KIF2B KIF2C KIF3A KIF3B KIF4A KIFC1 KIFC2 KIZ KLF11 KLF4 KLHDC3 KLHDC8B KLHL13 KLHL18 KLHL21 KLHL22 KLHL42
Column: 41598_2023_35401_MOESM3_ESM.pdf-4-KIF18A
Caption: Supplementary Information 3

Genes (17): PSME2 PSME3 PSMG2 PSRC1 PTCH1 PTEN PTGS2 PTK6 PTP4A1 PTPA PTPN11 PTPN3 PTPN6 PTPRC PTPRK PTTG1 PTTG2
Column: 41598_2023_35401_MOESM3_ESM.pdf-7-PSME1
Caption: Supplementary Information 3

Genes (40): RPS6KA2 RPS6KA3 RPS6KB1 RPTOR RRM1 RRM2 RRM2B RRP8 RRS1 RSPH1 RTEL1 RTF2 RTKN RTTN RUNX3 RUVBL1 RUVBL2 RXFP3 SAC3D1 SAPCD2 SASS6 SBDS SCRIB SDCBP SDCCAG8 SDE2 SEH1L SENP5 SENP6 SEPTIN1 SEPTIN10 SEPTIN11 SEPTIN12 SEPTIN14 SEPTIN2 SEPTIN3 SEPTIN4 SEPTIN5 SEPTIN6 SEPTIN7
Column: 41598_2023_35401_MOESM3_ESM.pdf-8-RPS6KA1
Caption: Supplementary Information 3

Genes (37): NHERF1 SIRT1 SIRT2 SIRT7 SIX3 SKA1 SKA2 SKA3 SKIL SKP2 SLC16A1 SLC25A31 SLC26A8 SLC2A8 SLC39A5 SLC6A4 SLF1 SLF2 SLFN11 SLX4 SMARCA2 SMARCA4 SMARCA5 SMARCAD1 SMARCB1 SMARCC1 SMARCC2 SMARCD1 SMARCD2 SMARCD3 SMARCE1 SMC1A SMC1B SMC2 SMC3 SMC4 SMC5
Column: 41598_2023_35401_MOESM3_ESM.pdf-9-SIPA1
Caption: Supplementary Information 3

Genes (33): SPDYE3 SPDYE4 SPDYE5 SPDYE6 SPECC1L SPHK1 SPICE1 SPIN1 SPIN2B SPIRE1 SPIRE2 SPO11 SPOUT1 SPRY1 SPRY2 SPTBN1 SRA1 SRC SRPK2 SRSF5 SSTR5 SSX2IP STAG1 STAG2 STAG3 STAMBP STARD9 STAT3 STAT5B STEAP3 STIL STK10 STK11
Column: 41598_2023_35401_MOESM3_ESM.pdf-10-SPDYE1
Caption: Supplementary Information 3

Genes (35): TUBA1B TUBA1C TUBA3C TUBA3D TUBA4A TUBA8 TUBAL3 TUBB TUBB1 TUBB2A TUBB2B TUBB3 TUBB4A TUBB4B TUBB6 TUBB8 TUBD1 TUBE1 TUBG1 TUBG2 TUBGCP2 TUBGCP3 TUBGCP4 TUBGCP5 TUBGCP6 TUSC2 TXLNG TXNIP TXNL4A TXNL4B UBA3 UBB UBD UBE2B UBE2C
Column: 41598_2023_35401_MOESM3_ESM.pdf-11-TUBA1A
Caption: Supplementary Information 3

Genes (27): CREBBP GSK3B HDAC1 HDAC2 ORC2 ORC3 ORC4 ORC5 ORC6 RBX1 SKP1 SMAD2 SMAD3 SMAD4 ZNF268 ZNF318 ZNF324 ZNF503 ZNF655 ZNF703 ZNF830 ZNRD2 ZPR1 ZW10 ZWILCH ZWINT ZZZ3
Column: 41598_2023_35401_MOESM3_ESM.pdf-12-ZNF207
Caption: Supplementary Information 3

Genes (5): ERCC2 MCM3 MCM6 MCM7 RBBP8
Column: 41598_2023_Article_35401.pdf-0-Unnamed_2

Genes (7): ASPM CENPF DTL NCAPG NCAPH NUF2 SKA3
Column: 41598_2023_Article_35401.pdf-2-BLM

Genes (10): CHD5 CKS2 CREG2 DHFR E2F3 FAXDC2 MIA MND1 NMU UBE2S
Column: 41598_2023_Article_35401.pdf-5-Unnamed_0

Genes (7): CHD5 DHFR E2F3 FAXDC2 MIA NMU UBE2S
Column: 41598_2023_Article_35401.pdf-8-Unnamed_15

Genes (7): MTFR2 NCAPG NDC80 NEIL3 NUF2 OIP5 RAD51
Column: 41598_2023_Article_35401.pdf-13-Unnamed_0

Genes (5): CENPE CENPF CENPN DLGAP5 DTL
Column: 41598_2023_Article_35401.pdf-13-Unnamed_12

Genes (37): ANGPTL7 AURKA BLM CCNA2 CCNB1 CDC6 CENPA CENPF CEP152 DEPDC1B DHFR DSCC1 ECT2 ERCC6L FANCI GMNN HMGB2 KIF4A KNSTRN MAD2L1 MCM6 MELK NEIL3 OIP5 PCNA PLK4 PLP1 POLE2 RACGAP1 RFC4 RMI2 S100B SGO2 SPC25 TYMS UBE2T VRK1
Column: 41598_2023_35401_MOESM2_ESM.pdf-0-Gene
Caption: algorithm as clinical information in the search for immune-related cell cycle genes (Supplementary Fig. **S1**)  Supplementary Information 2

Genes (42): ANLN ARHGAP11A ASPM AURKB BUB1 BUB1B CDC25A CDC25C CDK1 CDKN3 CENPE CENPH CENPU CENPW CEP55 CHAF1A EXO1 FEN1 GINS2 KIF11 KIF15 KIF18A KLF9 KNTC1 MCM10 MCM2 MKI67 NCAPG NCAPH NDC80 NUF2 NUSAP1 POLA2 PTTG1 RAD51 RNASEH2A RRM1 RTKN2 TACC3 TICRR TPX2 TTK
Column: 41598_2023_35401_MOESM2_ESM.pdf-1-FBXO5
Caption: algorithm as clinical information in the search for immune-related cell cycle genes (Supplementary Fig. **S1**)  Supplementary Information 2

Genes (42): CDC20 CDC45 CDCA2 CDCA7 CDCA8 CENPM CENPN CHEK1 DIAPH3 DLGAP5 DTL E2F1 E2F3 E2F8 ENDOG ESCO2 GTSE1 HJURP HMGB3 HMMR KIF14 KIF18B KIF20A KIF23 KIF2C KIFC1 MND1 PBK PCLAF PIMREG PLK1 POC1A POLD1 POLQ RRM2 SAPCD2 SKA3 SPAG5 SPC24 UBE2C UHRF1 ZWINT
Column: 41598_2023_35401_MOESM2_ESM.pdf-2-CENPK
Caption: algorithm as clinical information in the search for immune-related cell cycle genes (Supplementary Fig. **S1**)  Supplementary Information 2

Genes (42): ALK ARHGAP36 BCL6 BIRC5 CALY CD74 CDCA5 CDT1 CGNL1 CHD5 CKS2 DIRAS3 E2F7 EPB41L3 FANCA FAXDC2 FOXM1 HASPIN HELLS HLA-DRB1 HOXD10 HPDL IGSF9 MAL MIA MTFR2 MYBL2 NEK2 NMU ODC1 PHF21B PKMYT1 RGS9 SACK1D SCG2 SPOCK2 TMEM97 TROAP TRPV2 UBE2S XKR4 ZNF695
Column: 41598_2023_35401_MOESM2_ESM.pdf-3-TK1
Caption: algorithm as clinical information in the search for immune-related cell cycle genes (Supplementary Fig. **S1**)  Supplementary Information 2

Genes (10): AMIGO2 ASCL1 BIRC3 CREG2 FSTL5 KIRREL3 PRAME PTPRH SV2B TWIST1
Column: 41598_2023_35401_MOESM2_ESM.pdf-4-AKAP7
Caption: algorithm as clinical information in the search for immune-related cell cycle genes (Supplementary Fig. **S1**)  Supplementary Information 2

Paper: PMC10362029
